Paper: PMC12527242
Gene lists read by software from the paper's tables and supplementary files (Rummagene). Names were converted to human gene symbols, whatever the organism studied; row order is not kept.

Column: young_et_al_ipo5_6_june_new_supp_mat_and_meth_for_rebuttal_ioaf134.docx-1-Primary_Antibody
Genes (9): CSE1L, ZBTB16, IPO5, DDX4, KIT, TSC22D3, GFRA1, SOX9, PCNA
